Paper: PMC8542800
Gene lists read by software from the paper's tables and supplementary files (Rummagene). Names were converted to human gene symbols, whatever the organism studied; row order is not kept.

Column: Data_Sheet_1.xlsx-Figure_3A-ID; Data_Sheet_1.xlsx-Figure_3B-ID
Caption: Click here for additional data file
Genes (630): ATXN1, NPAS1, SAYSD1, LLGL2, ADCY1, AFF1, KCTD3, FAM120AOS, THEMIS2, STK17A, SERPINC1, AKR1C1, HLA-G, SLAIN2, C10orf67, NDUFC2, PCDH1, ADAR, TG, CTSV, PDXDC1, KRABD2, USP3, TRMT5, NMNAT1, CD58, TRAPPC9, NRCAM, MRPL30, BAALC, LPCAT1, SLC25A32, DDX6, TNFSF14, VCAN, RABEP1, ZBTB43, RAB10, ADGRE5, S100B, C1QL1, PLVAP, CELF2, LEF1, DPF3, KLF15, MCL1, GNL3L, PARN, SLC6A3, NKD1, AIG1, IQGAP2, HTR1B, MTHFD1L, CCNY, ARHGAP21, SYNE1, APOLD1, SEMA6A, HHEX, CMTM6, HEY1, TTR, LSM6, RASL11B, RPH3AL, BNC2, ZNF117, GTF2IRD1, DNAJC13, CDC14B, LRRC4, DNHD1, TESPA1, MTMR11, FOXO1, IGF2BP3, TENT4A, NLK, IRS2, DNM3, TGFBR1, THBS2, HLA-DOB, CTNNBIP1, BTG3, SUCLG2, SPTLC1, HDDC2, REPS1, ELF1, CHD6, NABP1, MAPK6, ELAVL1, RALB, FBXL13, RBM47, RABGEF1, BACH1, NEURL3, SPON1, REPS2, SLC14A2, SEMA5A, KRT81, C3orf38, USP29, NDRG1, PHACTR2, ATP2A2, KIF13A, RIPK4, NCKAP1L, CPT1A, PTPRN2, ARID1A, PHLDA1, HIBCH, UNC93B1, MICB, MLPH, EIF3H, MAGEF1, BLK, CAMTA1, ZNF611, AP5B1, CREB5, NANOG, UPP1, H1-0, CLPTM1L, PEDS1, TTC1, TMEM164, MYL12A, DOCK9, RFTN1, ATF7IP2, RELA, ZFR, ZBTB16, CNTNAP3, TMEM229B, VTCN1, GHITM, SDHA, MACF1, SLC22A4, PTPN4, UVRAG, SIPA1L2, SCP2, RAB11FIP1, SOS1, FAM124A, TTC19, IQSEC1, IFNAR1, TPD52, ABR, GMPR, ETS1, ARIH1, KCMF1, SLAMF6, PBLD, TCAF2, PRMT2IP, DAD1, CCDC60, ADGRB1, CD1C, SLC38A1, GRIK5, FOXN3, CNOT2, PLXNC1, SLC6A6, RASD1, LUC7L3, ZNF747, RAB11FIP4, FBXO34, TCF7, ZBTB20, ARFIP1, TM4SF4, LAPTM4A, TLR1, NCOA3, PROCR, ANKRD11, MED9, STK3, CMYA5, ZNF354C, TSPO, TOM1L2, SHB, LIMS1, PYHIN1, LYN, CCDC69, WDR72, TAOK3, ATOX1, CTCFL, URI1, DNM2, BCL11B, BMP2K, PTPRJ, PHC3, HABP2, RANBP9, MRPS5, MXRA5, NPFFR2, SMYD3, ZNF91, MCF2L, IKZF1, TIMM23, JARID2, MAPRE3, ARHGAP26, R3HDM2, PLEKHM1, AUTS2, GPR160, DDIT4, FEZ2, SLC44A1, TIAM2, ABCG1, FAF1, VASP, RAMP3, SP100, POM121, TSHZ3, DIDO1, F11R, CUX1, METTL6, ST3GAL2, DACT2, WNT6, GMDS, HADH, STX3, CYP2A6, KANSL1, UNC13A, XRCC2, IVD, CYP2C9, HOXB1, UBTD1, BRI3, BARHL1, CYBB, BMPR2, SLC2A14, URB2, SSPN, ST6GAL1, CEP135, USP7, CHLSN, BLNK, NELL2, LPIN2, RAB39A, ZNF595, MFGE8, INIP, RNASET2, FMOD, PIK3AP1, PPP6R3, GBA3, SCAP, TACC3, CYP11B2, MTG1, ERP44, FAM222B, BCR, TRAF1, PAX2, SLC7A5, PTPRT, GNA14, CDK6, ZBTB11, MED6, SRI, FA2H, GCA, RSU1, FMN1, CAPZA2, AHR, FBXL5, SPTLC2, NHSL3, NFE2L2, SC5D, LGR4, CPSF6, GIMAP5, LY6E, SEC61G, AFF3, SLC25A13, NCK2, HNF1B, CYRIB, MXD1, PSMG4, IL10RA, GRK5, LRRC8A, PRR5L, RADIL, MRPL57, ST3GAL6, RELL1, KIF5B, CD83, TTI1, PTPRE, MN1, KAT6A, FAM162A, VOPP1, PLEKHA6, MYO5C, NUP62, MKLN1, RAP1A, KRTAP5-8, HOXB7, UBR3, RPS15A, SLC35F2, LASP1, PTPN12, BDKRB1, PANX2, TNFSF8, LITAF, NFIC, MLYCD, TOMM20, SMARCA2, NUP214, TRIB1, SSX5, SEZ6L, SH3GL1, RPS24, PRKCQ, GTF2I, ZMAT4, IP6K2, CWC27, SYT3, CCR5, CDK14, EIF4EBP2, TTLL4, MKRN3, DTNB, GFPT2, AMZ1, IGFBP3, UBE2D3, IGHMBP2, UBTF, ATF3, RNF24, SMCHD1, ZNF746, ZBTB35, GPAT3, ZNF706, DOCK1, FECH, JAKMIP2, HAUS7, IFIT1, NT5C2, SURF4, PMM2, CNR2, VCL, TLR4, BLTP3A, APBB1IP, FSCN1, TGFBR2, PRRC2C, ARAP1, EIF2S2, RPL7, PDE4B, ASXL2, DYNLL1, ZMYM2, DSE, DAPK1, SH3RF1, SMOC1, MICALL2, LUZP4, ASAP1, PEX19, PLCL2, CELSR1, SH3TC1, ZNF493, ZCCHC7, PLB1, PTPRO, SRGN, FKRP, APLP2, DHRS3, CBLB, GOLGA4, CLDN11, RAB2A, ZNF430, FGGY, CDS2, EIF2AK3, SNUPN, SPCS3, HOOK1, OPA1, CACNG8, IMPA2, XCL1, PPP1CB, SLPI, PTMA, CSRP1, CSPP1, PKN2, CYP4F3, EGFR, CDK20, RAP2B, SNX25, SATB1, MYOC, PLAC8, PRELP, HOPX, RBPJ, SWI5, MCCC1, MYH14, CDC42EP3, COL18A1, ETNK1, BLCAP, IFI16, RAP1B, MAB21L3, KRT14, OPHN1, LSMEM1, LMTK1, PCDH17, MLXIP, CCM2L, CCDC149, RAB7A, CYTIP, ACOT13, LRRK2, ADRB2, ZNF678, ERI1, KMT2E, RSRP1, ZNF354A, FGFR1, SNX18, FBXO32, SDCCAG8, SIM2, RASGEF1B, PTEN, CPVL, NAMPT, PECAM1, STMN4, SLC6A8, PCCA, TMEM181, SLC19A1, ZNF92, CNGA1, PPP3R1, ZNF43, SMAP1, TAC3, PXDC1, CENPF, INPP5F, DPEP1, CCND3, OMG, RANBP17, PKIA, TNNI2, HLA-DRB5, FAM20C, SETX, MRPS22, NLRP12, FGL1, ZNF124, PPP1R12A, PAX9, PCBP3, MRPL36, ZC3H15, DOCK11, DBT, TLR5, TBC1D2, SMIM8, NFATC2, RASEF, RGS1, TBCA, ARL4D, MACROD1, CDC42BPB, PRPH, CNOT11, NOL4L, SPOCK2, OS9, PSMB7, MBNL1, SST, MDM4, HMGB1, MARK3, ERICH1, ZC3HAV1, SEMA5B, RALGAPA1, NPY, KCNJ2, CDCA4, ZNF644, DUSP22, NAGK, HDAC1, FAM149A, NXNL2, TMEM138, SH3PXD2A, RAPGEF1, HPCAL1, MSN, ZNF562, ARHGAP35, PELO, SORL1, NDNF, ITPR3, TOE1, H2BC9, SMIM3, NTRK2, HIF1A, SRCIN1, FYN, SYK, PICALM, MSANTD4, AK3, TNIK, HIP1, CXCL8, RPRD1B, GNLY, HSPBAP1, TMEM106B, ACSS2, ATPSCKMT, NBPF1, TINAGL1, FAM184B, KCNIP4, ADPGK, CD70, SLC12A7, B3GNT2, ING2, LMNB1, TAGLN3, MIPEP, BCL7C, IL7R, SIPA1L1, WDPCP, SMPD3, AOAH, STX8, ZNF281, RGSL1, CCR3, DNAJC5B, YWHAE, HSF2, EEPD1, CD274, WDR26

Column: Data_Sheet_1.xlsx-Figure_3C-ID; Data_Sheet_1.xlsx-Figure_3D-ID
Caption: Click here for additional data file
Genes (80): POU2F1, DNMT3A, TTF2, HNF1B, BCL3, H2AX, SUMO1, ATF3, GATA3, SMAD4, USF1, SCML2, SFPQ, TRIM28, MXI1, RING1, NR2C2, SRC, TCF7, BHLHE40, BACH2, ARID3A, HEY1, HOXB7, HOXA9, BRD3, KDM6B, SPIB, MYC, MITF, TET2, JUND, JUN, SUPT5H, UBTF, RBPJ, RBL2, HIF1A, STAT4, LEF1, NFIC, ETS1, HOXC11, PAX6, NR4A1, NANOG, LMNB1, EZH2, E2F4, ELF1, RELA, TBP, IRF3, MAX, CHD1, NFYB, JUNB, FOXO1, SMC1A, JARID2, NFE2, KDM5B, ETV1, STAT2, BACH1, POU5F1, HSF2, OGT, IKZF1, KDM5C, HCFC1, MECP2, HDAC1, CUX1, MAF, MAFF, SAP30, TAL1, MEF2C, GTF2I

Column: Data_Sheet_1.xlsx-Figure_4A-ID; Data_Sheet_1.xlsx-Figure_4B-ID
Caption: Click here for additional data file
Genes (819): CDK12, GLE1, GCA, EFNB3, RAB7A, UQCRC1, ZNF117, PTPN4, ERMN, NSUN7, USP16, LAPTM4A, CYBB, PIGL, FGL1, CAPZA2, SLC38A1, EIF2S2, SAXO6, SGPL1, TINAGL1, XRCC2, DPYSL5, NAMPT, TGFBR1, PCDHB12, HLA-DMB, ELAVL1, SLC31A1, NAT2, KCNIP4, VCL, TRIB1, DNM2, DOCK9, GTF2IRD1, MCL1, SIM2, EEPD1, FIBP, CNGA1, ADAR, CTF1, YKT6, CEBPE, FAM124A, EDC3, ARHGAP19, RPS24, RAD21, ZC3HAV1, TRIM62, BCL11B, SEMA4G, F11R, ZNF430, FAM186B, PICK1, PCGF2, RAB10, KCNJ2, PANX2, DDX60L, TPCN2, PHACTR2, TAS2R1, PTMA, MYH14, TLR4, NFE2L1, FOXN3, BLCAP, FAM193A, INPP4A, LLGL2, CEP135, RPS18, ELF1, PEX19, GIPR, FRAT2, PLXNA3, SRRM1, PCDH1, PCBP3, HOXB5, CMYA5, GIMAP5, TGFBR2, RAP2B, PARP12, CCNK, CGN, NHSL3, CYP2C9, KRT14, MRPS22, VCAN, EPM2AIP1, EIF3L, PHC3, SPTLC1, DNM3, AK7, CEP43, CREB5, METTL5, TOR1B, IL7R, FBXL13, ASXL2, FGGY, FEZ2, SLC35A3, SLC6A6, NPAS1, PEDS1, PCCA, HLA-DRB5, SH3TC1, CDIPT, AHNAK2, TMEM181, TBL2, CHAF1A, ABCG1, ZNF696, DNAJC5B, CWC27, TRIT1, DPEP1, NDRG1, HLA-DPB1, TRAF1, GRIK5, ATP5PO, PTPRT, PDE4B, ZNF687, ZMAT4, PELO, RALB, MAT2A, TAC3, UNC93B1, SLC46A2, STMN4, RDH11, LAS1L, DCAF10, RRN3, ADAM20, QNG1, CDK6, SOS1, PSMB10, TG, PYHIN1, IL10RB, DBF4, PROCR, TSHZ3, MAPK6, LPIN2, ATP1B2, SMOC1, MKLN1, HOXB1, RASD1, DMXL2, BCL2L10, SIPA1L1, FAF1, CNGA3, AUTS2, USP3, SMPD3, ZBTB44, NDUFC2, SPTLC2, EIF2AK3, TMEM229B, SLC7A5, PPP1R8, BLTP3A, PICALM, TLCD3A, CDCA4, RNASET2, PTPRE, TNK1, NOLC1, NUP62, RNF220, BCL7C, DPEP2, APBB1IP, FAM162A, MXRA5, PPP2R1A, USP29, FMN1, CENPF, YEATS4, SEMA6A, KRT81, RPAIN, STARD8, DBT, KIFC1, PTEN, PARN, ZMYM2, PPP1R13B, RARRES2, PAX9, S1PR2, DOCK4, OPHN1, VKORC1L1, HLA-DRA, TRIM6, SLC35E1, CWF19L1, CA14, ATOX1, SLC6A8, PRPH2, AIG1, MACROD1, NKD1, CPEB3, POLL, ATP13A5, CELSR1, IKZF1, ALKBH5, ANXA5, PLCL2, MLPH, POFUT1, NMNAT1, FOLR1, PKIA, TCF7, ZFYVE9, PELI1, PLEKHM1, OPA1, PCDHB13, CCR3, KRTAP5-8, ADCY6, MKRN2, RAB11FIP4, ADCY3, UBE4A, MYO5C, ZNF354A, MACF1, CDK20, AIM2, LRRK2, SLC35F2, HAUS3, PMS1, MED6, PPAT, SLAMF6, HLA-DQB1, SUMO3, IGF2BP3, REPS1, LITAF, IRS2, CYCS, SPCS3, AKR1C1, CYP4F3, JUND, INPP5F, PDSS1, IFNAR1, ITPR3, HOOK1, HIF1A, PDXDC1, C3orf38, SMAP1, DHRS3, FGFR1, GTF2I, KLK13, MYOC, ARID2, CNOT3, PI3, BLNK, RASEF, NCK2, NBEAL2, SLPI, CPSF7, PPP1CB, BAZ1B, ERICH1, JOSD1, ARHGAP21, DENND1C, ACSL4, CD83, CDK14, UBTD1, SAMM50, TXNL1, DEGS1, PNRC2, INHBC, SMYD2, EIF3H, CPT1A, SORL1, CLCF1, CMAS, CNOT2, CPSF6, FBXO32, POFUT2, KCNA7, MCM3AP, DTNB, DSE, NUP188, HEY1, C10orf67, CDC42EP3, TLR1, AKT1, ARID1A, FOXO1, TMEM43, ZNF85, SLC4A11, CYB5D1, PTPRJ, ZNF317, LIN7C, CSNK2B, SNX18, LILRA5, LMNB1, ZBTB16, ADRB2, JARID2, GRK5, NEURL3, NR2C2, MICALL2, HIC1, LGR4, METTL6, ZNF354C, SEMA5B, ZNF611, HLA-DOB, FKBP2, URB2, RALGAPA1, LMTK1, SSPN, YWHAE, BACH1, CBL, H2AC25, RPRD2, PEA15, AQP6, MCF2L, MAP4K4, MARK3, IMPA2, ETNK1, VPS52, SDCCAG8, DPH5, MN1, DPYSL2, HPCAL1, HABP2, ZNF678, RBM4, LUC7L3, AP3M2, SSB, MRPL30, ARL2, DIDO1, CHRNB2, LASP1, C14orf93, ATF7IP2, MSN, TSC1, VCPIP1, GDI1, SNUPN, SART1, APOLD1, BTG3, HAUS7, DDB1, RAMP3, S100B, PCNT, TTLL4, TAOK3, ST3GAL6, TMPRSS13, FAM184B, SURF4, ADRA1B, IBSP, H2AZ2, ABR, AOAH, PPP2CA, PRMT7, PCBP1, MRPL36, MAPK12, KLF15, CFL1, CMTM6, CD58, TFG, ARHGAP27, LRRC8A, GNA14, ZC3H15, TTF2, VTCN1, CD1C, BSDC1, RGS16, IFNGR2, FBXL5, CYP11B2, TTC19, BRD9, BAALC, FAM20C, ITGAD, PCDHB9, ZFYVE21, MAP4K2, MTMR11, IQGAP2, NKD2, SLC2A14, SLC25A32, DOCK11, ANKRD11, SP100, PLXNC1, FAM149A, S1PR3, EHBP1L1, DOCK1, GTF2H4, NDE1, CYP2C19, ING2, CNTNAP3, RAPGEF1, SLC44A1, NTRK2, CDC42BPB, HDDC2, SLC23A3, MRPS18C, NFIC, ZNF706, AFF3, HEXIM1, ARHGAP26, NCOA7, HCFC1, FMOD, KIF11, RXRB, CYRIB, SCARF1, SLC4A10, ADCY1, UNC50, RASL11B, MKRN3, SERPINB1, NANOG, EHD1, HERC1, FECH, SYK, PRPH, NLRP12, ZNF486, BMPR2, GBA3, KIF5B, PTPN2, GNL3L, PTTG2, CRAT, TOMM40L, SEC31B, IGHMBP2, PCDH17, ARCN1, RAP1A, PSMB7, SEC61G, GMDS, PIK3AP1, SRGN, CHD6, SLC6A3, ETS1, INHA, LPCAT1, SETX, SAP18, CCM2, LYN, SH3PXD2A, C11orf86, SEMA6C, MICB, MTHFD1L, CNR2, SLC22A17, ZNF510, CLDN11, SLC19A1, STK4, C1QL1, TNKS, GSTP1, RPRD1B, H2BC9, PAX2, BANF1, MCCC1, USP7, PBLD, PTPRO, RABEP1, HADH, REPS2, THBS4, EXOC6, B3GNT2, SEC24A, PTPRN2, PRMT2, STX3, SLAIN2, SLC25A13, ZBTB20, RANBP9, OMG, TRIM45, RPH3AL, TMEM185B, CBLB, NECAP1, EIF4EBP2, C3, GABBR1, TAF5, IFT88, PRR5L, TAGLN3, RGS1, TIAM2, UBTF, BBS1, PLEKHA6, C22orf23, EIF4H, REM1, XCL1, SLC19A2, HIP1, PECAM1, EXOSC1, MRPS5, SRP72, SRC, ARAP1, IFI16, AHR, ARL4D, HTR1B, MXD1, ACSS2, POLDIP3, BNC2, LEF1, PLAC8, CPVL, ARPC2, IFIT3, SACM1L, DDX6, SNRPA, BLK, SYT3, ARIH1, NRCAM, DTX2, BDKRB1, DUSP22, ZNF747, WDR26, GPR160, COPS5, TMEM106B, CD70, TNFSF8, NCKAP1L, SGSM2, ZNF595, CYTIP, YWHAB, TTF1, CS, GMPR, ST6GAL1, SPATA2, MEP1B, KCTD3, RBPJ, RING1, RPL34, SMYD3, NT5C2, KCNK15, ZFR, FYN, ZCCHC7, NFE2L2, POM121, ZNF746, ST3GAL2, MLYCD, MED9, DNAJB9, ATPSCKMT, ZBTB10, MIPEP, IGFBP3, ADPGK, OS9, CACNG8, SATB1, RAP1B, ZNF652, CCND3, NCOA3, RAB17, ZNF43, CASP2, TNIK, GPR45, R3HDM2, DNAJB6, MAPK10, KEAP1, RNF125, SNX25, RNF24, STX1A, VOPP1, REPIN1, GDF3, TESK2, SRCIN1, MDM4, SDHA, CDC14B, NAGK, PPP1R12A, TRMT5, FA2H, ZNF124, ATXN1, LY6E, KDM6B, AFF1, LUZP4, RFTN1, ZNF644, MAGEF1, ZNF843, ZNF493, CALHM1, LSM6, EGFR, SLC38A2, FIGNL1, SLC12A7, VWA5B2, GAL, HDAC1, DNHD1, CUX1, TM4SF4, RCL1, IFRD1, DACT2, SCAP, DHX34, RABGEF1, SEZ6L, IKBKG, SERPINC1, RGSL1, HOPX, ZNF91, TLR5, SIPA1L2, IQSEC1, MPV17L, HLA-F, EIF3A, TPD52, APOBEC2, H2BC12, HMGB1, MDH2, RNF138, FKRP, RASGEF1B, BIK, ZNF562, ZBTB5, CLPTM1L, PRSS1, ZNF654, FASTKD1, SLC5A3, SLC39A5, DYNLL1, NUP214, TBC1D2, AKR1C2, STK3, GOLGA4, FRYL, PTPN12, SETD2, VEGFC, TTR, ZNF92, SBF1, PKN2, TMEM138, RELA, TENT4A, NFATC3, SUCLG2, SST, SEMA5A, EHBP1, SHB, HSPBAP1, HHEX, NDUFS2, KLHL24, ASAP1, WNT6, ZBTB35, RAB11FIP1, FZD2, RBM47, RIPK4, TSPO, SPON1, DPF3, CSPP1, RLF, C2orf42, HNF1B, SCP2, UVRAG, NPFFR2, TOM1L2, SMCHD1, VPS8, BYSL, KCMF1, IFIT1, CDS2, IDUA, NXNL2, IL10RA, CCDC69, STK17A, THBS2, KRABD2, CELF2, DNAJC2, BICD2, HOXB7, TSSK3, MBNL1, HSDL2, SLC22A4, DNAJC13

Column: Data_Sheet_1.xlsx-Figure_5D-immuneGene; Data_Sheet_1.xlsx-Figure_5D-symbol; Data_Sheet_1.xlsx-Figure_6A-immuneGene
Caption: Click here for additional data file
Genes (27): MYOC, FMO2, HOXA9, ZNF713, ETV1, PCCA, SUPT5H, TCF7, TPCN2, E2F4, HERC1, PRRC2C, SFPQ, ITGBL1, RELA, EGFR, HOXC11, MAPK6, HOXB7, JUND, GTF2I, CPT1A, SCML2, TTF2, VOPP1, DMXL2, USP3

Column: Data_Sheet_1.xlsx-Figure_7E-F-ligand
Caption: Click here for additional data file
Genes (23): VTN, HBEGF, CCL3L1, CCL23, PSAP, IL1B, COL1A2, THBS1, CCL8, CCL15, C1QA, CAMP, PTN, CCL4, COL3A1, CCL3, CXCL12, SPP1, FN1, VIM, TF, COL1A1, TIMP1

Column: Data_Sheet_1.xlsx-Figure_7E-F-receptor
Caption: Click here for additional data file
Genes (21): CD44, SDC4, PTPRB, CD93, IGF1R, CSPG4, TFRC, GPR37L1, FPR2, ITGA1, GPR37, IL1R2, KDR, S1PR1, DDR1, CD9, CD63, CCR1, PLAUR, MAG, PTPRZ1
